Paper: PMC7810997
Source: Rummagene, which extracts columns of genes from supplementary tables. Genes are given as human symbols even where the study used another organism, and not in the table's order.

Column: 41598_2021_81093_MOESM1_ESM.docx-2-Gene
Caption: 20–53% of the total patients with IRD in Spain as shown in Supplementary Table **S1**  Supplementary information
Genes (34): ABCA4 ADAM9 AIPL1 BBS1 BEST1 CDHR1 CEP290 CERKL CNGA3 CNGB3 CRB1 CRX CYP4V2 GNAT2 GUCA1A GUCY2D IMPG1 IMPG2 KCNV2 NMNAT1 NR2E3 PDE6C PROM1 PRPF31 PRPH2 RAB28 RDH12 RLBP1 RPGR RPGRIP1 RS1 TIMP3 TULP1 USH2A

Column: 41598_2021_81093_MOESM1_ESM.docx-3-Gene
Caption: 20–53% of the total patients with IRD in Spain as shown in Supplementary Table **S1**  Supplementary information
Genes (77): ABCA4 AHI1 AIPL1 BBS1 BBS2 BBS9 BEST1 CACNA1F CDHR1 CEP290 CERKL CHM CLN3 CLRN1 CNGA1 CNGB1 CRB1 CRX CYP4V2 EYS FAM161A FLVCR1 GPR179 GRM6 GUCA1B GUCY2D HGSNAT HK1 IFT140 IMPDH1 IMPG1 IMPG2 KCNV2 LCA5 LRAT MAK MERTK NMNAT1 NR2E3 NRL NYX OFD1 OPN1SW PCARE PDE6A PDE6B PDE6G PRCD PROM1 PRPF3 PRPF31 PRPF6 PRPF8 PRPH2 RBP4 RDH12 RDH5 RGR RHO RLBP1 RP1 RP1L1 RP2 RPE65 RPGR RPGRIP1 SAG SAMD11 SLC24A1 SNRNP200 SPATA7 TOPORS TRPM1 TTPA TULP1 USH2A ZNF408

Column: 41598_2021_81093_MOESM1_ESM.docx-4-Gene
Caption: 20–53% of the total patients with IRD in Spain as shown in Supplementary Table **S1**  Supplementary information
Genes (49): ABHD12 ADGRV1 AHI1 ALMS1 ARL6 ATXN7 BBS1 BBS10 BBS12 BBS2 BBS5 BBS7 BBS9 CDH23 CEP290 CEP41 CFAP418 CHD7 CLN8 CLRN1 COL2A1 COL4A5 CRB1 CWC27 FLVCR1 HADHA IFT140 IFT27 INPP5E IQCB1 JAG1 KIF11 MKKS MKS1 MYO7A NPHP1 NPHP4 OTX2 PANK2 PCDH15 PEX1 PEX6 PRPS1 SCAPER USH1C USH1G USH2A VPS13B WDR19

Column: 41598_2021_81093_MOESM1_ESM.docx-5-Gene
Caption: 20–53% of the total patients with IRD in Spain as shown in Supplementary Table **S1**  Supplementary information
Genes (14): ABCA4 BBS1 CERKL CNGA1 CNGB1 CNGB3 CRB1 FAM161A NR2E3 PRPH2 RDH12 RHO RP1 USH2A
